Paper: PMC11215409
Source: Rummagene, which extracts columns of genes from supplementary tables. Genes are given as human symbols even where the study used another organism, and not in the table's order.

Column: cd-23-1263_supplementary_table_2_suppst2.pdf-0-Antibody
Genes (19): CD19, CD274, TNFRSF9, PTPRC, HNF1A, KLRG1, CD8A, CD4, FOXP3, ITGAE, IL2RG, LAMP1, CXCL13, IL7R, CD68, SELL, CD86, NCAM1, ENTPD1

Column: cd-23-1263_supplementary_data_file_1_suppsd1.xlsx-TCR_program-Genes_included_in_TCR_program_anti-CD3_stimulated_versus_untreated_PDTFs
Genes (63): TIGIT, ZBED2, IL2RA, GPRIN3, XCL2, LDHA, NFKB2, PTPN6, VWA8, CD7, PHACTR2, SNX9, PRKCA, XCL1, ETV6, SESN3, RGS1, BACH2, NOP58, PABPC1, ACADVL, PGAM1, PTMS, STAT1, CXCL13, PDE7B, NFKBIA, TYMP, SAE1, IRF4, SRGN, IMPDH2, TPI1, METRNL, NDUFV2, IKZF3, CTLA4, ZC3H12D, TNIP3, SERTAD1, STAT3, HAVCR2, IGFLR1, HIVEP1, JUNB, PRF1, ARID5B, FABP1, INPP5F, DUSP5, COTL1, LAG3, GAPDH, PKM, TNFRSF9, SLC25A3, BATF, HIF1A, IFNG, RELB, BCL3, SREBF2, TNFRSF18

Column: cd-23-1263_supplementary_data_file_1_suppsd1.xlsx-IL2_program-Genes_included_in_IL2_program_CD8-IL2_LCKi_treated_versus_untreated_PDTFs
Genes (115): IFITM1, CD53, MCM6, SRM, HLA-DQA1, PPIA, ACTR3, CISD3, HSPA8, MYL12A, PRDX1, LCP2, HLA-DQB1, LTA, HLA-DPA1, HLA-DRB1, ATP5F1B, TMED10, NICOL1, ADAM19, PSME2, LTB, HSPA5, SEC61B, S100A11, PTGER2, CCND3, MYL6, SAMHD1, ITGB2, PPP1R15A, ATP5PB, CRIP1, MYADM, TUBB, P4HB, ACTB, PIM1, GNAI2, HLA-DRA, PRKX, MYDGF, CDK2AP2, TPM3, COX6C, GNPDA1, SOCS1, CFL1, IARS1, UBALD2, ARPC5L, SEC61G, PSAT1, PPP1R18, BCL2, UPP1, SLC25A5, HM13, PA2G4, ARF6, TXN, RAN, SOS1, GZMA, GSTP1, XBP1, PPIB, HNRNPA3, RPSA, NDUFB2, NDUFAB1, HCST, CLIC1, ANAPC11, SLC1A5, VIM, MANF, TUBA4A, TNFSF8, ANXA2, ARL4C, CORO1A, CD48, HNRNPAB, SNRPB, CCND2, CTSC, TNFSF12, ACAA2, CALM1, COXFA4, LGALS1, CISH, EIF5A, STMN1, CD74, FLT3LG, CAPG, SDF2L1, HSP90B1, CKLF, NDFIP2, CDC37, IL32, HLA-DRB5, SSR4, RAC2, TNFRSF1B, NDUFA6, G3BP2, IVNS1ABP, COX8A, MCM7, PRELID1, TMSB10
